Paper: PMC10776395
Gene lists read by software from the paper's tables and supplementary files (Rummagene). Names were converted to human gene symbols, whatever the organism studied; row order is not kept.

Column: 41592_2023_2101_MOESM5_ESM.xlsx-mem_no_signal_tm_control-ensembl_gene_id; 41592_2023_2101_MOESM5_ESM.xlsx-mem_no_signal_tm_control-gene_name
Caption: products known to localize to specific subcellular compartments based on previous targeted RNA localization experiments11,**2**  Table containing LoRNA proportions
Genes (81): AASS AHNAK AHNAK2 AKAP11 AKAP12 AKAP9 ALDH18A1 ALG2 ANKRD18A ANLN BBS10 BRCA2 BTBD16 CDCA3 CEP41 CGN CNOT12 CPS1 DBN1 DHFR2 DIAPH1 DNAJB14 ELMOD2 EPRS1 EXPH5 EZR FAF2 FAM47E-STBD1 FLNA FLNB FLNC GSTK1 GTF3C1 IARS2 ITK LARS2 LSG1 MAGED2 MAGED4B MDN1 MKI67 MMUT MSN NDUFAF1 NES NLRP11 NSMCE3 OSBP PBXIP1 PCMT1 PDPR PET100 PIK3R4 PLA2G4A PLEC PNPT1 PPP1R15B PPP1R9A PRKDC RAB3GAP2 RARS1 SAR1B SERPINB7 SMG8 SPTAN1 SPTBN1 SRPRA TACC1 TTC17 TTC39B UBE4A UFL1 UTRN VCL VPS13A VPS13C VPS13D VWA8 WDFY3 WDR44 YY2

Column: 41592_2023_2101_MOESM5_ESM.xlsx-mem_no_signal_tm_upr-ensembl_gene_id; 41592_2023_2101_MOESM5_ESM.xlsx-mem_no_signal_tm_upr-gene_name
Caption: products known to localize to specific subcellular compartments based on previous targeted RNA localization experiments11,**2**  Table containing LoRNA proportions
Genes (7): CAPN15 FASN KIF26A PBXIP1 POLRMT SBF1 SCRIB
